Paper: PMC13716791
Source: Rummagene, which extracts columns of genes from supplementary tables. Genes are given as human symbols even where the study used another organism, and not in the table's order.

Column: Table3.docx-0-Gene
Genes (5): BRAF, FGFR2, HRAS, KRAS, PIK3CA

Column: Table1.xlsx-Лист1-Gene
Genes (6): BRAF, FGFR2, HRAS, KRAS, NRAS, PIK3CA
